Paper: PMC12335816 (part 4 of 13)
Source: Rummagene, which extracts columns of genes from supplementary tables. Genes are given as human symbols even where the study used another organism, and not in the table's order.

Column: NIHMS2099510-supplement-3.xlsx-DLAM_gene_sets-Unnamed_47
Genes (96): MX1, DDX60, IFITM2, LAP3, OAS3, DTX3L, PPM1K, HLA-B, PSMB9, PNPT1, IFIT3, EPSTI1, NT5C3A, GMPR, FGL2, UNC93B1, MNDA, TRIM5, IFIH1, HERC5, RABGAP1L, LGALS9, RTCB, ZC3HAV1, CKB, EIF2AK2, DDX60L, TRIM56, HELZ2, CMPK2, TNFSF13B, IFI35, SAMD9, IFIT2, ISG20, LY6E, SAMD9L, DNAJA1, MARCKS, IFI44L, SHFL, TFEC, SSB, TMSB10, MT2A, TRIM22, SHISA5, PARP9, CHMP5, MX2, TYMP, XAF1, UBE2L6, HLA-DPA1, TIMP1, NMI, XRN1, TENT5A, OAS2, B2M, C1QA, TRIM25, OAS1, RIGI, IFI44, PLSCR1, RNF213, HLA-C, TNFSF10, IFI16, STAT1, HERC6, IFITM3, BST2, APOL6, DRAP1, TRIM14, IFITM1, PSME2, IFI6, IFIT1, OASL, STAT2, SIGLEC1, ADAR, HLA-DRB1, CCL2, PML, ISG15, RSAD2, SP110, PARP14, HLA-E, IRF7, IFIT5, USP18

Column: NIHMS2099510-supplement-3.xlsx-DLAM_gene_sets-Unnamed_48
Genes (1281): EED, MCM8, ZBTB8A, RUMY2, SGO2, SUGP2, TNFRSF11B, ACTL6A, POLR2D, SUN2, TMPO, DUT, FKBP3, ASRGL1, KNL1, RPL22L1, BRD3, XRRA1, DHX58, SLC9A9, CLECL1, NUMA1, RASSF4, UQCC5, PDPK1, GSTP1, MYCBP, TMEM160, MT2A, CKS1B, PABIR2, PTPRN2, LIG1, NR2C2AP, INAFM1, NFIA, BAZ1B, ITGB2, AK3, HTATSF1, DLGAP5, C19orf25, MTERF2, IFI27L2, NHLRC3, PRPSAP1, SYMPK, PPM1G, ATXN7, POLE, ZNF367, GINS1, ARMH1, PIAS4, POLD1, NPFFR1, S100A8, CPAP, DYRK4, PLCG2, P2RX7, PDZD11, RPE, GTF2H2, CEP192, ERV3-1, ITGB3BP, ROMO1, TAGLN2, ASB8, SMG1, ARHGAP11A, SET, RMI1, IFT25, LPCAT4, PET100, EXOSC8, CIP2A, PPDPF, MRPS6, SLC1A5, C19orf53, COX6B1, PLXNC1, NDUFA1, FIGNL1, VPS29, HNRNPM, TFDP1, ORC6, LUC7L2, COA6, TIMM21, HAUS2, MAD2L2, CALM3, SPHK1, DNAJC9, RAB27A, YWHAQ, MSH6, KMT2A, PDS5B, MZT2B, SLC38A2, POLD3, PCLAF, COTL1, MACF1, ZNF22, ISOC1, TMA7, FAM161A, CEP112, CALHM6, CDCA5, NPC2, NFATC2IP, PPA1, SLF2, AFG2A, XRCC6, PPIH, PDIA4, NONO, IQGAP3, SETD5, CXADR, SMUG1, FANCL, TUBGCP3, SCRIB, ZNF652, UBE2N, EEF1B2, GCC2, MCM10, S100A6, RASGRP3, ARMC8, NDUFB3, RBM23, EPM2AIP1, MRPL52, ICE2, MPPE1, ZDHHC12, RBM25, CENPP, CCNE2, DRC8, ANKRD36, EXOG, RBBP8, APOLD1, HMMR, HMGN2, RPS6KA1, CDCA2, NMT1, CNTLN, BCO2, HAT1, MAZ, GEN1, ARHGAP11B, DPYD, ANP32E, TRIM56, GPS2, HMGB2, FOXM1, PRKCA, PRPF38B, SSX2IP, TIMELESS, HNRNPH3, NUCKS1, RTTN, TXN, CCNF, BUB1B, RMI2, E2F2, CEP128, CACYBP, NFATC3, BOLA2B, HJURP, KMT2E, IFI27L1, BAD, PABPN1, PHF19, MEA1, SMC2, RAD54L, COX17, TXN2, TOP2A, CPSF2, CHERP, NDUFB7, SRSF2, DONSON, STX2, DNM1L, ZBTB44, DNAJC8, ZNF570, MBD4, ETV5, MYO9B, SNRPB, DNPH1, RFWD3, NDUFB2, ESCO2, PASK, HACD3, MOV10, PBK, PSME2, TTF2, NEXN, AURKB, RRM2, DKC1, LGALS3BP, POLE3, CDKN2AIP, MTF2, ABR, GINS4, CKS2, FUS, PRKDC, POLA2, CKAP2L, POLD2, SAE1, CDT1, PHB1, SRRM1, PILRB, VRK1, RBMX, UQCC2, H2AC11, INPP5K, TGFBI, ERC1, CCDC88A, PTMA, SUMO3, HMGB3, RABGAP1L, TTK, ANAPC15, PRR11, MCMBP, CLEC2D, DCK, SMC1A, CLN6, SASS6, ELMOD3, RGS18, COA1, ENTPD1, TMEM250, NDUFB11, RBBP4, MGST3, LMO2, ZNF791, NDUFA6, ZNF726, SVIP, SLC20A1, RPS20, NCAPD2, PFDN6, CDCA8, SIGMAR1, DNMT1, CHD4, FN3KRP, SHFL, RNMT, LYRM2, LSM3, IMMP1L, SAC3D1, FES, HP1BP3, H3C10, RAD23A, C12orf43, HMGXB4, FADS1, SNRNP27, FAM32A, NCAPH, PTTG1, MAVS, DDX46, CPSF7, NUP155, CGGBP1, EPB41, ZNF32, CENPC, PPIF, ABHD3, DNMT3B, MRPL3, TCF19, TEDC2, TRNAU1AP, WSB2, DYNC2I2, GBP3, HINT1, MASTL, NDUFA12, MYO1F, KIFC1, UQCRQ, SLC37A4, EIF5A, NUP107, GLA, LNPK, GATAD1, KMT5C, NTAN1, LSP1, POGLUT3, TRIM65, MORN2, KIF22, BRIP1, MTHFD1, SNRNP25, CSAD, SSRP1, RSRC2, NDUFA2, ANKRD10, FRMD4B, MCM4, SLFN13, SGO1, DIAPH3, FARP1, CHD1, ATOX1, STX16, CENPN, RBL1, VMA21, EBP, PARPBP, MCM7, CDC20, BDP1, RCCD1, ELF2, MRPL37, HDAC1, NCAPG2, DERL3, MYL6, TACC3, ARL6IP1, SRSF11, APOBEC3C, CENPA, GFUS, TTC14, KNTC1, KIF20A, MSH2, LGALS1, GSS, BPTF, SF3A2, KNOP1, WDFY2, RACGAP1, CDC45, SLC25A11, BLOC1S1, GCHFR, RPS27L, MCM2, RANBP1, LPCAT1, IRS2, HNRNPA2B1, THAP7, SIMC1, GLO1, RBBP7, CAPG, ANKRD49, SKA1, CLN8, TUBA1C, TPR, AP1G2, FDPS, SSNA1, MGMT, RECQL4, WDR6, RBM39, SLBP, CHCHD1, HAUS8, ATP5ME, PAG1, FNBP4, OIP5, ATXN2L, RFC1, PAXX, RAN, LMF2, WBP11, MSL1, CENPT, RAD51, HPRT1, ELP6, CCDC150, MTA2, NAPEPLD, POC1A, ZDHHC6, MT1E, STAB1, UBL4A, ATP1B3, HERC5, COX5A, VBP1, HNRNPDL, CBX3, BDH1, CLEC11A, BACE2, MRPL13, PARP14, PCSK7, RAD9A, NASP, HOMER1, TRIP13, FXYD5, PRIM1, ATXN2, NIBAN1, MVK, MELK, NOPCHAP1, DHFR2, PHPT1, TRIM33, FANCD2, MRPL51, TMEM230, GGNBP2, GNG5, CNPY2, RRM1, GAMT, WEE1, UHRF1, CARD19, TCEAL9, PDS5A, GINS2, COX5B, LSM2, MIS18BP1, RTP4, SNX20, WDR62, FADS2, ADAR, DBI, ARL6IP6, TUBB, BTG3, WDR90, SRSF10, DSN1, TCERG1, SNRPD3, TRA2A, VDAC3, RNASEH2A, CDKN2C, H2AZ2, CCND1, RNF167, KCNJ3, CCR1, KIF2C, RAB8A, MDM4, PSMB9, IFIT5, MESD, TAOK1, DOCK7, PRAF2, HNRNPR, CDCA3, ANLN, RALY, NME4, DMC1, LSM4, PNRC2, TCIRG1, TIFA, KANK2, LPAR6, BTBD6, GPSM2, USP8, SRP9, CDKN3, PKNOX1, STRN, ABRACL, RPAP3, ANKRD36C, AMFR, SLC16A1, TRAF3IP3, VTI1B, TMSB10, SLC1A4, NSD3, CYB5A, ACVR2B, CNIH4, BARD1, GUK1, MACROH2A1, ARID4B, RAC2, KHSRP, POLQ, DEPDC1, DGKZ, HIRIP3, E2F1, CKAP5, CARD16, C1orf35, GALNT2, KIF11, SPATA33, PSMG1, NSD1, PPP1R3E, PRKX, TOP3A, CHTF18, GMFG, SRRT, CHI3L1, VPS16, TMEM109, CDKN2A, GANAB, CENPH, EYA3, PSMC3IP, BANF1, POLE4, MICOS10, NABP2, DIAPH1, PIGQ, SLC2A4RG, GGCT, NCAPG, ACYP1, GJC1, BABAM1, ZNF75A, CHPT1, FAM111B, KPNB1, RGP1, SRRM2, POLR2J, FNIP1, TRPC4AP, MRPL27, SLIRP, ZNF37A, METTL26, NUP62, MIF, RFC4, KIF18B, HILPDA, UBAP2, A1BG, HPS4, TNFRSF10B, TAF11, MCM3, MRPS14, YBX1, CENPQ, ITGAV, SEPTIN8, ATP5MK, NUP50, ACAA2, UBE2T, TIPRL, PPIG, WDR76, RANBP9, GCSH, RPA3, ZC3H18, SLC25A37, HCFC1R1, AHI1, MIS18A, CENPU, CKLF, POLR3H, NHP2, CDCA7, MRPL34, ACTN4, SMC5, CFAP119, LUZP1, BAX, SMC4, UCHL5, S100PBP, SMIM19, EPSTI1, ZMAT1, PRADC1, MRPS15, CEP152, ECHDC2, PRMT2, CDK2AP2, FIRRM, CMC1, MCUB, UBE2G2, DNA2, C22orf39, SHCBP1, HDDC3, HMGN3, SNX10, IAH1, PRTFDC1, SAMHD1, CHEK1, SLC29A1, DYNLT1, TSLIG3B, CFAP68, CNOT1, DDX11, UBB, MPHOSPH9, WDHD1, SYNE2, TUBB2A, PIDD1, ZNF669, ARL17B, NUDT1, FANCI, CDC16, GLRX5, ACOT7, NIN, CDK5RAP3, TPX2, AIDA, MND1, SP100, HACL2, MTX2, CALU, PTS, ENO1, C3, RASSF7, H2AX, OXR1, NRM, ACAT2, N4BP1, PDCD5, SFXN1, DHX40, CDK2, TAOK2, CEP97, MRPS21, UBE2E3, FCGBP, CLEC2B, MBNL1, CDK11A, RSBN1L, RPL39L, THAP11, TUBA1B, ERP29, CAND1, SUZ12, GAS2L3, PGP, RNASEH2B, ZNF724, MKI67, ARF3, LNPEP, POLR2I, EWSR1, RPSA, TNRC6A, RAD51C, SAMD9L, NPM1, TMEM258, TMEM97, BRD8, OST4, BRI3BP, SFPQ, CLSPN, CHAC2, COX20, NUP210, TMEM18, PEDS1, ATP5PO, LMNB1, NAA38, TXNDC17, NDUFB1, MS4A6A, VIM, RHOT2, CTDNEP1, ZNF207, RPA1, SLC39A7, TMEM106C, ACADVL, ANAPC11, CENPM, LSM7, MYO19, SERF2, SUMO2, PNKP, PAICS, NFATC2, RNASE2, IDH2, S100A9, BCDIN3D, MAPK1IP1L, IFI44, PRKAG2, GAK, VPS53, NUF2, H1-3, FOXP1, CKAP2, NDC80, LMNB2, SRSF3, AAK1, RBM17, TCOF1, CSTF3, TOMM5, KIF1C, EIF2AK2, JADE1, ZKSCAN1, SDF4, HYI, ZFP36L2, ERH, PLXNB2, PSIP1, FRG1, GUSB, TIMP1, TRIR, RBM4, JPT1, HMGB1, PARK7, SELENOW, PUM1, PIN4, RWDD1, CEP15, SPIDR, KNSTRN, POGZ, PNN, IFI16, MPDU1, VSIG10, NSMCE4A, RFC3, ST14, TRIM59, FNBP1, CENPW, SPG7, CDK19, SUSD3, NKTR, COMMD4, GAPDH, CCNA2, H4C11, FAF1, SKA2, UQCRH, FCF1, BOD1L1, DCTPP1, ADAT1, CAMTA1, BIRC5, MNS1, CCAR1, HAUS1, BLM, TUBG1, SLC8A1, CENPE, MPC2, FANCG, HLTF, TYMS, TIMM8B, PLEKHO1, TRIM22, CENPK, CHAF1A, CSE1L, PXMP2, RBX1, PARP2, SPATS2L, CCDC14, QSER1, CIT, PKM, PFN1, SNRPF, SNRPD1, NDUFS8, APOC1, CALM2, WASHC3, ATP5PF, H4C3, RMDN1, SSH2, LAMTOR2, H2AZ1, PCBD1, MCM6, CCDC34, GALNT10, NDUFA3, ESPL1, MRPL58, NUCLEOLIN, ATP5MF, HNRNPA3, HNRNPD, RBP7, ELOB, MMD, ASXL2, PYGB, DERA, ANKRD39, CLK4, SMC1B, DPM2, U2AF2, THOC7, XPO1, ZCRB1, INTS6, HYLS1, TK1, GGH, DSE, CCDC167, MED31, SLC25A5, COX7B, GON7, IPO9, SNX27, GTF3C6, BCL2L12, TMEM87A, CBX5, KIF20B, CDCA4, PXMP4, MCUR1, KIF5B, KXD1, GTF3A, CASP8AP2, HDDC2, DDB2, NUDCD2, C12orf75, PTP4A2, COX8A, UBE2S, SRSF6, USP1, NUDT15, ASF1B, MORF4L2, FAM110A, SPC24, TRAPPC1, NEURL1B, SMIM29, CCDC66, EEA1, CDC6, GNAI2, STAG1, DCTN3, HPSE, PKMYT1, STT3B, DHODH, IMPA2, IQGAP1, MUTYH, FEN1, CCNB2, RAB23, HADH, E2F7, ZWILCH, SIGIRR, CCNB1, SLF1, NUCB2, BUB3, STIM2, CSNK1D, SCAPER, FABP5, MDK, NFX1, MAGOHB, RBM26, TMEM237, MMAB, APAF1, PA2G4, ARGLU1, CHTF8, UQCR10, CHCHD2, H2BC9, S100A4, AK2, CNTRL, H3-3A, S100B, SF1, CASP2, MARCHF3, EIF5B, KLHL42, ADPGK, ARHGEF39, C21orf58, DHFR, SANBR, BRD2, SKA3, ATP5PD, CGAS, PTBP1, GTSE1, PLEKHH3, ALYREF, TMEM14B, S100A10, PAK1, RCC1, NDUFS5, DPY30, CEP57L1, NUFIP2, KIF23, PMM1, BCL7C, E2F3, SNAPC5, DCAKD, KIF15, DNAJB14, ZGRF1, DDX56, SLC43A3, COX6C, DEK, CIAO2A, HNRNPAB, TPGS2, EXO5, TMUB1, TLR4, FBXO5, LSM5, LDHA, U2AF1, TMEM80, LMO7, AP2S1, RPS6KA5, CMTR2, SNRNP200, SCML1, IER3IP1, SCLT1, NDUFC2, UBR7, TNRC6C, MON2, TIMM10, PCNA, SNRPG, FAM111A, PARP1, MAD2L1, PTBP3, PIGX, ITGB1BP1, NDUFAF8, MYBL1, TACC1, CDC25B, MYBL2, ATG16L2, RFX2, TTC17, PRPF19, HAMP, DST, UPF2, EIF4EBP1, RUMY1, RDX, FAAP20, DTYMK, EFCAB11, PAQR4, HINT2, ELMO1, HNRNPA1, GPR82, ATP5MJ, OLFML3, HIGD2A, PRC1, PKN2, HELLS, ILF2, PRPF4, MRPL17, CHEK2, BRCA1, GMNN, ATP5IF1, CEP55, MRPS34, EMP3, DTL, CEP170, NAP1L4, RNF213, KPNA2, NDUFB6, MARK2, UPF3A, CSNK2B, OPN3, DOCK4, CCDC18, CEP83, RHEB, CLASP1, ATAD5, SPC25, POLR1G, SNRPE, NENF, AKAP7, TNFSF10, PSME1, RERE, DGCR6L, C1orf162, PSRC1, ANAPC5, HMGN1, SUDS3, C19orf81, SUPT16H, CISD2, PLCXD1, SMC3, ASPM, POLR2K, CHD9, AIFM1, CSKMT, TMEM14C, MED4, DNAJC1, LDHB, HAUS5, SMIM3, UBE2C, ATAD2, MRPL23, RTF1, ARHGAP21, PPIA, NUSAP1, MXD3, TUBGCP5, SAMD1, EXOSC3, UBALD2, OAS3, WRAP53, CARHSP1, PLAC8, EZH2, H1-10, H3C2, ERI2, COPS9, HNRNPL, CDC25C, DOCK8, NCAPD3, CENPL, PSMB8, MCM5, ANP32B, TBCA, DNAJC15, CEP295, DHX15, POLA1, NMT2, TUBB4B, UPF3B, CRELD2, TBC1D10B, PAFAH1B3, MTLN, CEP76, HNRNPUL1, TOPBP1, AASDH, MYL6B, PRXL2A, CCP110, SREK1, ISYNA1, ATRX, PARP6, MMS22L, STAU2, PRIM2, BRCA2, PHIP, ANKRD12, ERCC4, METTL17, NEDD1, TRA2B, LRRCC1, ZWINT, BOLA3, NAP1L1, TMEM54, TMEM106A, HNRNPF, PABPC1L, AKAP10, CYTL1, GIMAP4, LYZ, MZT2A, TKT, ISCA2, CELF1, ITGAE, RNF145, RAD51AP1, RFC2, PFDN1, CDK1, HNRNPH1, TASL, SPDL1, ERG28, NXF1, PET117, LBR, USP14, SIVA1, ARL2, SRSF7, ARF6, STMN1, CMC2, PCM1, COPRS, ARID4A, NSD2, SRSF1, MZT1, JMJD1C, IMPDH2, PSMC3, PTMS, PGM2L1, PRDX2, TROAP, SNRPD2, HOOK2, SPAG5, SAAL1, MRPL18, POLR2J3, CENPF

Column: NIHMS2099510-supplement-3.xlsx-DLAM_gene_sets-Unnamed_49
Genes (328): CCDC88A, ANKH, KIAA2013, S100A11, PGK1, TREM2, CD36, CLIC1, ST14, COL6A2, ZNF706, IL4I1, COMT, RALA, CD109, TUBB6, EIF5B, ADAM8, BCAT1, CLEC5A, TXN, PLIN3, SEC61A1, TIMM8B, GPX4, NME1, RNF145, CCT5, PLD3, PLAU, P4HA1, ECHS1, CERS2, RDX, PSMC3, LGALS3, MMP19, SPP1, ANPEP, CALM2, MYOF, KCNMA1, TSPAN3, PNP, STX4, CHCHD10, LDHA, TUBB2A, ARHGDIA, TMED9, CTSL, DARS1, CD276, RAD23A, SGK1, TUBA1C, MTCH2, ANXA2, CCL2, ATP6V1G1, SLC16A3, FAM107B, RDH11, LILRB4, MYO1E, COL6A1, PA2G4, RAB13, TNS3, GPNMB, PRDX1, NUCLEOLIN, CDK6, EIF4G1, PDLIM5, CEBPB, DPY30, VDAC1, SPARC, SMS, PI4K2A, VCP, HSP90AA1, MTSS1, LAPTM5, NELL1, TTYH3, AKR1A1, HNRNPAB, SDF4, ITGB1, PLOD1, TCIRG1, GPR137B, GLUL, ASPH, ABI1, IRF2BP2, KHSRP, RAN, TOMM40, ADAM9, ATP6V1F, PHLDA1, NDUFB4, S100A10, ARL6IP1, GSN, KIAA0930, MGLL, MMP9, SH3BGRL3, CD81, MAPKAP1, ZNF395, VIM, FLNB, GLA, NPC2, CD59, RASA4, ARHGEF10L, MFSD1, CYP27A1, TSPO, BSG, EIF3J, APP, TNS1, EMP1, CREG1, YWHAE, STIP1, CTSB, CD84, HSPD1, CPM, AP2M1, ABCG1, MANF, DSTN, CALM3, RNH1, ENG, TMEM51, ACTN1, NUP62, FPR3, CCR1, PLXND1, SCD, ITGA5, HSPE1, FTH1, PPDPF, BCAP31, LMNA, APOE, ALCAM, SPTAN1, ACTN4, ALDOA, HSD3B7, ANXA4, PLP2, LSM4, SLC75A1, IL18, IFI30, TAGLN2, HSP90AB1, SORT1, MATK, HEXB, GNPTG, SLC18A1, RNASE1, SDC2, ZNF385A, RGS1, LAMP1, FN1, PKM, CTSZ, CAPG, DMXL2, CAPZA2, FLNA, GAPDH, LRP1, TPM4, AUP1, EMP3, SCARB2, TOMM5, FNDC3B, IRAK1, ATP6V0B, TWF2, PDXK, SRRM1, LARP1, CALU, ZNHIT1, YTHDF2, CORO1C, PDIA3, PPP1R14B, ME2, CSE1L, AGAP3, TXNDC17, NFE2L1, LHFPL2, GHITM, EHD4, ACTR1A, IL1RN, SOD1, LGMN, MICOS13, GSTO1, SLC37A2, PSMC6, ISCU, CD9, YWHAG, ATP6V1A, LGALS1, CD63, NTAN1, CD151, GM2A, CD82, ARHGAP18, NEMF, GAA, GNAS, CARD19, OLR1, NR1H3, SLC1A3, SLC11A2, GPI, IER3IP1, NDUFV2, FBP1, MRPL34, RHOC, HSP90B1, NIBAN2, ACP5, ATP13A3, CCT2, ACP2, ZC3H15, VKORC1, SLC43A3, CALM1, ABHD12, S100A6, NDUFB8, PLEC, NDUFB2, PPIB, FABP5, GRN, RAC1, MAPK13, FAM20C, UBALD2, PLIN2, RTL8C, PGAM1, FKBP2, PAPSS1, CEL, SLC38A6, CALR, SLC39A8, CSTB, CCNL2, EIF4G2, RGCC, DUT, FTL, PTMS, CD44, CD68, MGST3, TREM1, HSPA9, LIMS1, SLC11A1, NUCKS1, ATF5, HTRA1, HSPB1, ATP6AP2, ITGB5, CTSD, SDC3, GNPTAB, GALM, RABAC1, GGA1, GPX3, P4HB, TGFBR1, ABCA1, ANXA5, PLTP, IFI6, MPP1, MSR1, ENO1, ITGB2, SOX4, HAVCR2, PEBP1, DHRS3, NCEH1, H2AZ2, CRIP1, MITF, H2AZ1, APOC1, MARCO

Column: NIHMS2099510-supplement-3.xlsx-DLAM_gene_sets-Unnamed_50
Genes (89): RIN2, FOXP2, P3H2, FOXN3, ATP8B4, CYFIP1, PDE4D, LPAR1, FAM149A, GRID2, USP6NL, ANKRD44, SLC15A2, SLC4A7, FMNL3, DOCK8, DEPTOR, PLCL2, ABCC4, USP53, GARNL3, NLRP1, HDAC9, IL6ST, SOCS6, TBC1D4, C12orf75, SYNDIG1, FRMD4A, IFNGR1, PTCHD4, DSCAM, CACNA1A, MCF2L, KCNIP1, SPNS2, KBTBD12, OXR1, PLCL1, RASGEF1C, MEF2C, KIF26B, PIP5K1B, MAP4K4, RTTN, A2M, HTRA1, PGM5, SHTN1, SSBP2, KHDRBS3, PGCKA1, TMEM156, CX3CR1, SRGAP2B, HS3ST4, EML1, TANC1, CSGALNACT1, ARHGAP22, NAV2, APPL2, PSMA1, RASSF8, PLD1, ZEB1, SDK1, TIAM1, ITPR2, SORL1, MRC1, CARD11, OSBPL6, CCDC50, DIP2A, HPGDS, ADAMTSL2, TLN2, BLNK, TENM4, SESN3, KLF12, LPXN, ST6GALNAC3, NAV3, P2RY12, IGSF21, CPED1, PRDM11

Column: NIHMS2099510-supplement-3.xlsx-DLAM_gene_sets-Unnamed_51
Genes (41): GAK, SON, PRRC2C, MT-ND4, ZNF846, MT-ND2, CACNA1A, RASGEF1C, CSF2RA, MPHOSPH8, BOD1L1, NKTR, SLC26A3, LINGO1, CCND3, MT-CO3, ABR, MLXIPL, GOLGB1, MT-CO1, NLRP1, INO80D, MT-ATP6, PRAM1, SRRM2, SYNDIG1, MT-CO2, MAF, PRPF38B, RYR1, AOAH, TNRC18, PNISR, RASGEF1B, FRMD4A, TIMM23B, ZMAT1, MT-CYB, RBM25, C3, WNT2B

Column: NIHMS2099510-supplement-3.xlsx-DLAM_gene_sets-Unnamed_52
Genes (179): MGAT5, SH3PXD2B, IRF8, JAK3, LIMK2, ACER3, ERC2, LCP2, PUM3, SBNO2, MS4A6A, GOLGA4, ZFP36L1, DTNB, CD163L1, TMEM176B, HSPA5, IPCEF1, ETV6, PRKCA, SLC12A9, TMED8, TGFBR1, GCA, IL17RA, ARHGAP26, SIGLEC9, PROS1, ATP2B4, LMO2, IKBKE, RBMS1, DPYD, FCGR3A, CHST11, PLSCR1, MAP3K8, MTHFD2, C3, PSTPIP2, WNT5A, SPATA6, HCK, HDAC4, PHC2, DDX10, IARS1, CD14, RUNX1, RASSF4, BACH1, CEBPB, ZFP36, SND1, ANKS1A, C1QB, PIM1, TMEM163, DTNBP1, FLOT2, ADGRG1, IKZF2, HIVEP3, FCGBP, SCIN, ACSL1, SETBP1, GK, CTSC, CPEB4, PIK3AP1, DDX21, WDR43, PPA1, GAREM1, ANK2, FCGR1A, GOLPH3, TYMP, SPP1, PHYKPL, DENND3, PTPRE, HSPA1B, GRB2, PTPN2, SERPINB9, RGL1, TBC1D2B, GRAMD1A, ALPK1, SLC7A5, SLC11A1, BIN1, LARGE1, PPARD, STAT3, RNF149, HSPA1A, NAIP, RB1, IL1RAP, NLRC5, PAG1, ARHGAP20, PARP9, STAB1, KLHL2, FBXL5, TBC1D8, SPRED1, HSP90B1, SCFD2, PYGL, ITGA9, SPTLC2, SP100, SIPA1L2, SLC2A5, PTK2, ATP2A2, HAMP, ELOVL5, ADGRE2, PXN, FCGR2A, MFF, PTPN1, ALOX5, MGAT4A, NFATC2, XBP1, ATP11A, SRGAP1, NEK6, PRKD3, TNFRSF10D, ITGAV, PDIA3, CMSS1, PFKFB3, TLR2, MKNK1, CHSY1, RUBCNL, FNDC3B, TMEM131L, XRN2, WDFY3, VSIG4, TBC1D14, IL4R, PDE4B, DNAJC3, E2F3, RNF217, PMM2, RANBP9, SLC2A3, NIBAN1, DCAF6, EML4, SH3RF3, B4GALT5, IKZF1, CUL1, C1QC, DOK3, PDIA6, CYTH4, OLA1, JAZF1, LAP3, EIF4G3, PACSIN2, BCL6, HRH2, LY96, NCK2

Column: NIHMS2099510-supplement-3.xlsx-DLAM_gene_sets-Unnamed_53
Genes (148): TMBIM6, TYROBP, CD37, ACTB, EIF1, RPL15, S100A11, STEAP1B, UBA52, RPL3, PFDN5, MT-CO2, EEF1B2, RPL37A, RPLP0, EEF1A1, NPC2, RPS8, RPL6, TXNRD1, HLA-B, RPS18, PNRC1, RPL7, RPL28, RPS6, RPS14, EEF1D, RPS12, RPL18, SERF2, GPR34, NBEAL1, RPS15, RPL34, RPL4, EEF2, APOE, RPS27, BRI3, RPL10A, CD14, RPS20, RPS3, APOC1, CD74, RPL30, RPS25, RPS4X, UBC, RPL35A, CST3, RPL41, ITM2B, FCGBP, B2M, RPL23A, HSP90B1, RPL38, RPL13, RPL11, RPLP2, TPT1, AMBRA1, C1QB, ATP5F1E, ATP5MC2, HLA-DRA, MAMDC2, RPL27, CNPY3, TMSB4X, PTMA, FCER1G, RPLP1, RPL13A, UQCRB, RPS2, MT-ND3, FAU, RPL14, RPS23, CD81, RPL32, ACTG1, KCTD12, ITGB2, PABPC1, MARCKS, MT-CYB, NACA, RPSA, H3-3B, LINGO1, AIF1, TUBA1B, FTL, RPS24, RPS7, SIK3, RPL23, GNAS, RPS16, RPL19, RPL5, XPO5, GAPDH, CEBPB, BAIAP2L1, RACK1, PLEKHA7, CYBA, RPL12, RPL10, LAPTM5, HLA-E, APOO, PSAP, RPL35, RPS27A, TMIGD3, HLA-DPA1, ZNF90, ARPC3, MT-CO3, OOEP, RPL29, TMSB10, RPL27A, FCGR1A, RPL8, FCGR3A, RPL31, RPL7A, RPL36, RPL37, HLA-DPB1, RPS9, C1QA, C1QC, VSIG4, FTH1, MT-ND2, RPS19, ALOX5AP, RPS11, HLA-A, YBX1

Column: NIHMS2099510-supplement-3.xlsx-DLAM_gene_sets-Unnamed_54
Genes (178): FCGBP, RAB27A, UBXN2B, PRKACB, TANC2, TCF4, TNFSF13B, ABCA1, FOXP1, FCGR2A, ZNF804A, MS4A4E, MSR1, CD74, AGFG1, SESN1, EDA, DMXL2, SNX10, PLXNC1, RGS1, EPS15, LAIR1, RBMS1, HLA-DRA, HELZ, MAFB, ATG7, FAM135A, HLA-DPA1, ADGRG6, RNF149, CADM1, RBM47, FMN1, KCNMA1, SH3PXD2B, SRGAP1, TXNIP, ADGRE2, FKBP5, EFR3A, TPRG1, DUSP10, MFSD1, TNPO1, ITSN1, GSAP, BTG1, DOCK5, APOE, RBPJ, SRGN, FNDC3B, RASA2, MITF, SDCBP, KYNU, GNG2, NAMPT, WWP1, TMCC1, SPIDR, CD163, SH3PXD2A, C1orf162, RNF13, TGFBI, MX2, DPYD, CHPT1, ZNF438, SCARB2, CEBPD, PBX3, QTMAN, ATP1B3, ST7, RUFY3, MAP3K8, ASAH1, TNFAIP8, LRRK2, CLEC7A, IGF2R, HERPUD1, CD163L1, TLR2, PLSCR1, MRC1, DENND1B, ARHGAP18, HCLS1, EAF2, IFI44, PRKCE, PYGL, SAT1, PEAK1, FRMD4B, SND1, FCHO2, IL10RA, SIPA1L1, SLC2A9, C1QC, SPATA6, TRIM14, MGAT1, ZNF618, IQGAP2, RAB20, PDE4B, MERTK, ADGRB3, MS4A4A, RNF144B, MCTP1, DNAAF9, LITAF, IQGAP1, FNDC3A, GAS7, FGL2, ACSL1, FNBP1, SPATS2L, VMP1, NOTCH2, KHDRBS2, CD14, IFI44L, LYPLAL1, MYO5A, ATXN1, SLC11A1, GPR155, STARD13, TFEC, EPSTI1, NCKAP5, DRAM1, ESR1, FAM110B, IRS2, DSE, DENND1A, RHOBTB3, F13A1, MS4A6A, SNX6, STAB1, VWA8, PLEKHA5, ZBTB16, MTSS1, CLEC5A, EPB41L3, TRPS1, NAV1, PELI2, AP2A2, FOXN2, ACER3, USP53, CPM, ARAP2, PRKAG2, EYA2, PLXND1, IL15, NHSL1, DUSP1, MAMDC2, MAN1A1, UTRN, THRB, ABCC5

Column: NIHMS2099510-supplement-3.xlsx-DLAM_gene_sets-Unnamed_55
Genes (241): KLHL6, H2AC6, METTL21A, PADI2, IRF8, COPA, RAPGEF1, SARAF, SPP1, H3-3B, DNM2, PTPRM, RASGEF1B, HBP1, TCP1, NEK10, USP36, HMGB1, ARIH1, DNAJB1, QKI, CYRIA, HSPH1, VMP1, HSPB1, STAT3, AHSA1, MRPS6, HNRNPA2B1, HSPA1A, UBE2B, BTG1, SPECC1, LRIG1, ZC3HAV1, HSPA8, B2M, ADGRB3, CD83, HIBCH, PNRC1, KANSL1L, HSPA9, JUND, ATP6V1B2, SLC7A5, RGS16, MBOAT7, HSPD1, BANP, PPARD, SDCBP, UBR2, UBE2D3, HSPA1B, CERS6, GK, STIP1, ELOVL5, NFKB1, MAN2A1, B3GNT5, SQSTM1, JDP2, NAA16, UBC, KLF6, OFD1, HERPUD1, CCT4, NOP58, SERPINH1, GNAS, TBC1D8, REL, MAT2A, MORC3, GBE1, ATP6V0A1, RNF144B, ITPR1, FOXP2, GNA13, RALGPS2, DDIT4, GATM, RAB31, PRDM1, HK2, TAOK3, GLUL, FXR1, SRGN, CLIP2, LCP1, BRWD3, MIB1, SUCO, BTG2, NFAT5, DNAJA1, AZIN1, CYP27A1, TRAF3, JUN, APP, HMOX1, PLEK, IER5, FMNL2, CHORDC1, AHCTF1, H3-3A, RANBP9, ARHGEF7, PAPOLG, H2BC18, GPR183, PGK1, MCU, FAM110B, ELL2, ATP13A3, LINGO1, DGKD, SSBP2, PFKFB3, UGCG, OLR1, DENND5A, CYTH1, PRKACB, CDKN1A, MSN, ADAM9, BCL6, TNFRSF1B, RGS1, AFF4, MBNL2, FAM13A, EIF5, PTGES3, GLS, TMEM176B, HERC4, PDE4DIP, HIF1A, FOXP1, ENGASE, RIPK2, SNX3, PPP2R2A, ACSL1, HSPA4, FOS, GNG7, CTSH, HSPA6, SESN3, PPP1CB, PDE8A, SGK1, SLC2A3, TOP1, BCAT1, LAP3, SNX1, ABHD3, HSP90AA1, IFRD1, KSR1, HSP90AB1, PSAP, EIF4E, SLC38A2, BAG3, KDM4B, NAMPT, MCF2L2, OGFRL1, PPP1R15A, SNAP23, MAPRE2, B4GALT1, RYBP, SPAG9, MS4A6A, POLB, ST13, BCAS2, RAB7A, MFSD1, OTULIN, CWF19L2, TACC1, USPL1, RTN1, CCNL1, MORF4L2, BNIP3L, INPP5F, ZFP36, SPATS2L, TMEM243, GPBP1, SAT1, XPO1, MGAT1, CCT3, RAB1A, DUSP1, RAB20, HNRNPU, PER1, LAT2, PDE4B, CLK1, RLF, PITPNC1, FCGR2A, WAC, CACYBP, BASP1, ARHGAP5, DNAJA4, DUSP10, ATP2C1, RANBP2, BLTP1, TRA2B, DDX3X, ABI1, PDK3, P4HA1, FKBP4, CTSB, TXNIP, DNAJB6, NEDD4L, CTSZ

Column: NIHMS2099510-supplement-3.xlsx-DLAM_gene_sets-Unnamed_56
Genes (133): ZNF804A, TENM4, UTRN, CCND3, PPFIBP2, MSR1, ELMO1, FAM135A, CEBPD, KIF26B, DUSP10, STX6, FAM13A, ZFP36L2, UBXN2B, ADGRB3, TRPS1, TNPO1, PLCL1, PRKCE, FGGY, FAM117B, CMKLR1, IGF1R, SLC7A5, ARHGAP15, GPR155, FOXO3, CSGALNACT1, MGAT1, FNDC3A, TNFRSF1B, SRGAP3, FAM110B, DPYD, CACNA1D, ACSL1, KDM3A, RGS1, SGK1, SORL1, ZBTB20, CTTNBP2, GALNT2, SRGAP1, TTC7A, CELF2, PCSK5, PDE4B, RPS6KA3, HBP1, MAN1A1, IRS2, PELI1, TNFAIP8, THEMIS2, SIPA1L1, AKT3, H2AC6, SDCBP, ASAH1, FGD4, RUNX2, TANC2, TXNIP, ABCC4, HIF1A, LRRK2, ADAM28, DDX5, PRKAG2, IL15, DOCK5, SPON1, HLA-DMB, FOXP1, FOXP2, PADI2, PILRA, OSBPL3, MBNL2, HSPA1B, GAB1, MAN2A1, HSPA1A, GRID2, KLHL24, PLXNC1, SYTL3, GRK3, OSBPL1A, CIITA, AUH, CYP27A1, BNIP3L, PELI2, IQGAP2, TSC22D3, LMBRD1, PIK3IP1, CPVL, ALOX15B, IL10RA, KLHL6, ARHGAP24, CASS4, ANKUB1, DUSP1, RAPGEF1, CYRIA, OXR1, RPS6KA5, ALCAM, ITPR1, PDCD4, BCO2, RNF144B, NHSL1, IRAK3, CD86, SSH2, REV3L, FOS, INSR, FKBP5, BTG1, ZBTB16, KCNMA1, SPTLC3, SRGN, USP53, FAM177B, CYBRD1

Column: NIHMS2099510-supplement-3.xlsx-DLAM_gene_sets-Unnamed_57
Genes (238): BASP1, ABI1, KLF7, CEBPB, KLHL5, FKBP5, MB21D2, IER2, PTPN1, SLC43A2, LAP3, INTS6, TNFAIP2, ATP6V0A1, ST3GAL1, GPBP1, CTSH, FNIP2, ZC3H12C, TNFRSF10D, DUSP1, TLR2, SERPINB9, SPAG9, SPI1, PIK3R5, GRB2, RAB8B, RAB39A, POU2F2, ADGRE2, GAB2, OLR1, TGFBR1, HCK, RILPL2, EBI3, TM9SF4, PARVB, TRAF3, SLC1A3, IKBKE, FCGBP, AZIN1, GCH1, ZFAND3, B3GNT5, CYLD, LYRM4, IPCEF1, BHLHE41, CAMK2D, DPYSL2, ACSL1, GNA12, TGFB1, BCL6, NFKBIZ, ETV6, PEAK1, BCL2L1, GOLGA4, SIRPA, SNX9, SDCBP, KLHL6, ELL2, RGS16, UBE2J1, ZFP36L1, ANXA5, LIMS1, CD83, MTMR14, NAP1L1, CPM, RGS1, NRP2, SPP1, DDX21, UBE2E1, PSEN1, EHD4, DDX3X, CD276, CD14, CD58, SNAP23, SMAD3, GCNT2, NFKBID, PITPNB, LIMK2, ZNF277, SRGN, ABL2, ACTR3, CREM, VASP, RELB, UGCG, NAMPT, P2RX4, MCL1, RASGEF1B, PRKCH, PDE4B, SQSTM1, PPARD, ZHX2, SGK1, GNB1, FTH1, HIVEP1, JDP2, NFKBIA, LILRB1, IFRD1, RTTN, B4GALT5, HIVEP2, TPM3, CFLAR, CLIC4, SOCS6, PAG1, CCL3, SUSD6, FCGR1A, ATP13A3, FMNL1, RAP1B, ARHGEF10L, STK40, PHF20, PLK3, RAB20, TANK, PDE8A, FERMT3, BCL2, B4GALT1, SLC7A5, KLF6, RAPGEF1, P2RX7, ZBTB46, SAMSN1, NFE2L2, C3, ELOVL5, CYTH3, NFAT5, ADAM9, PELI1, CHSY1, SLC2A3, SLC16A3, GRAMD1A, IFNGR2, IER3, IL1RAP, RHEB, MCF2L2, RANBP9, CCNL1, SPPL2A, ARID5B, PTPRJ, IRAK2, IL4R, HIVEP3, CDKN1A, VOPP1, TNFAIP3, NIBAN1, GK, AMPD3, DDIT4, LCP2, PLAUR, JUND, PADI2, HSPA1A, RGL1, ETS2, BTG2, ARHGAP31, STAT3, DENND5A, BID, REL, PSTPIP2, IVNS1ABP, RNF144B, SAT1, TMEM131L, ZFP36, PIK3AP1, UST, TTYH3, PLEK, JUNB, MYO1E, HIF1A, HNRNPC, LYN, RAPGEF2, SMURF1, GNA13, LARGE1, NFKB1, ITGAX, WSB1, VMP1, CTSB, IL1B, FOS, SH2B3, CDK6, NEDD9, FNDC3B, TMEM165, TYMP, LITAF, RHOQ, SKIL, PTPN2, EML4, BAZ1A, NCF1, SCIN, SLC11A2, NCK2, PDGFB, PPARG, FCGR2A, TSC22D2

Column: NIHMS2099510-supplement-3.xlsx-DLAM_gene_sets-Unnamed_58
Genes (72): IFIT3, XRN1, BST2, JAK2, EXT1, OAS3, PARP12, IFI44L, MYOF, TNFSF13B, HERC5, IFIT1, DDX60L, CUL1, ADAR, USP25, STAT2, PIK3CD, PLSCR1, AXL, ZCCHC2, PNPT1, RSAD2, PARP9, TDRD7, XAF1, LGALS9, NAGK, EPHB2, IFIT2, MX2, SIGLEC1, SP110, ANKFY1, TRIM14, MX1, TRIM25, SPTLC2, PRKCE, PDE4B, IFI44, SAMHD1, B2M, UNC93B1, TRIM56, TNK2, EIF2AK2, ZC3HAV1, SPATS2L, LAP3, OAS1, DDX60, SCLT1, RGL1, RNF213, IFI16, TRIM22, TTC7B, PPM1K, RABGAP1L, EPSTI1, PARP14, RIGI, FMNL2, VRK2, VSIG4, STAT1, HERC6, SAMD4A, TYMP, LYN, SAMD9L

Column: NIHMS2099510-supplement-3.xlsx-DLAM_gene_sets-Unnamed_59
Genes (124): LIMK2, EBI3, EIF1, LIMD2, ACSL1, FCGBP, HLA-DRB5, SPPL2A, GPR84, LACTB, NRP2, TTYH3, BID, ICAM1, ARAP1, CDC42EP3, IL10RA, CCL4, MINK1, LAP3, NFE2L2, KLF6, PLAUR, PDPN, APLF, NFKB1, ZBTB46, HIVEP1, GCH1, RNF144B, NFKB2, NIBAN1, HLA-DRA, NFKBIZ, CH25H, FLOT1, PHF20, CLIC4, DENND5A, ST3GAL1, AMPD3, IFNAR1, RASGEF1B, CD83, CCL3, SOD2, TGFBR1, RELB, TYMP, IL4I1, MTMR14, IER2, NAP1L1, CXCL12, CMTM3, JUNB, REL, NOTCH2, IL1B, PRKCH, CTSH, PILRA, NFKBIA, POU2F2, IRAK2, KLHL5, NFKBID, PEAK1, PDGFA, FKBP5, TNFAIP3, HIVEP3, SPI1, ITGAX, LCP2, ALAS1, CYLD, ZC3H12C, FMNL1, RAB39A, HLA-DQA1, SRGN, BAZ1A, NCK1, SLC11A2, OLR1, MB21D2, IL1A, VOPP1, RHOQ, AKR1A1, HLA-DQB1, LITAF, SQSTM1, GCNT2, IKBKE, PDGFB, ARHGAP31, FERMT3, PLEK, CD58, UST, DAPP1, TRAF3, HLA-DRB1, ETS2, HLA-B, HLA-DPB1, HCK, FTH1, TICAM1, SKIL, PEA15, TANK, BTG2, TOR3A, B4GALT1, SLC25A25, UGCG, RAB20, VASP, BCL6, CD14, ARHGEF10L

Column: NIHMS2099510-supplement-3.xlsx-DLAM_gene_sets-Unnamed_60
Genes (295): SPATS2L, UTRN, PRR5, RPH3AL, NOTCH2, NRP2, ANTXR2, PDE4B, IFI44L, GAS2L3, DRAM1, MAMDC2, NLN, PARVB, SRGAP1, AGAP1, FCHO2, FGFR1, SIGLEC1, HRH1, DAB2, NCOA7, RBFOX2, DSE, PEAK1, EEF2K, EPSTI1, TTYH3, ZNF704, EIF2B5, AFF3, RASSF3, PTPRM, WDR36, OPHN1, KLF7, CPEB4, TNFRSF14, SPIRE1, KIF1B, RHOBTB1, SYNE1, KLHL13, KHDRBS2, C9, DIP2C, PYGL, CBLB, DOCK1, RNF144B, FAM91A1, MAN1A1, RAP2B, NFIA, CEMIP2, RBM47, TRPS1, PLEKHG5, DAPK1, FOXP1, RORA, SEPTIN11, ASAP1, GAS7, DOCK7, SASH1, PDE7B, FGD6, ARAP2, IQSEC1, PARP8, STAT2, CRTC3, NRP1, MCTP1, CARMIL1, SNX9, IGF1, USP36, TEC, PMP22, KCNAB2, SAMD4A, PBX3, EDA, STAB1, BCAT1, ABCC5, CLTC, XAF1, PLEKHA1, CPM, RHOBTB3, MAF, MITF, ATG7, DMXL1, ANKH, RIMKLB, ACER3, PARP14, CABLES1, CENPP, EAF2, CERT1, CD200R1, ABCA9, CERS6, KYNU, AKAP10, PLXND1, CYTH1, MSR1, ITSN1, SH3PXD2A, EYA2, MTSS1, IQGAP1, WLS, RASA2, CMKLR1, ABCC1, SERINC5, CDC42BPA, QTMAN, FGF13, ZFYVE16, UACA, RGL1, CTDSPL, GSAP, GAS6, CD28, TRIM14, DLG2, FKBP5, GPR155, PLTP, LILRB5, CCDC170, SLCO3A1, IFNAR2, ARHGAP18, GYPC, AGFG1, PSD3, FNDC3B, PDGFC, TNFAIP8, TGFBI, ZBTB16, TPCN1, LGMN, FAM20A, GNG12, IL15, WWP1, SELENOP, LCP2, SGMS1, MS4A4E, APBB3, CCDC141, RUFY3, EPB41L1, ATRN, IL12RB2, RNF135, GNG2, HIP1, SLC38A6, TMCC1, TSHZ3, CRYL1, P2RY8, SESN1, BLVRA, P2RY14, EPS8, LY96, CDK14, GCNT1, AHNAK, SESTD1, RBPJ, FMN1, NPAS3, CPNE8, PRKACB, ESR1, STARD13, SLC2A9, PDCD4, ARHGAP10, RCN3, FOXO3, ZNF532, SLC49A4, SNTB2, EFR3A, FRMD4B, SCN9A, EPS15, EMB, AP1S2, PAPSS2, TSPAN4, FNBP1, FAM13A, KCNAB1, STON2, VAV3, ARHGAP5, MS4A4A, PPCDC, GRK3, SLC18B1, FPR3, TDRD10, SNX8, RNF220, RBMS1, CD163L1, ABHD3, JARID2, TBC1D14, ARID5B, PTGDS, LYVE1, TTL, PARD3, DOCK5, FCGR2B, TNFRSF11A, FCGRT, RNASE1, SORBS3, DENND1B, MTM1, SH3RF1, AP2A2, ME1, CD163, MYO5A, F13A1, MS4A6A, TNS1, DPYD, COLEC12, HGF, MPPED2, SNX6, CCDC149, ABCA1, MS4A7, SKP2, THRB, SLC40A1, AHR, TTN, MGAT5, IFI44, CR1, MCC, NUBPL, PPP1R21, MCOLN1, PID1, CHID1, ADGRG6, DMXL2, GOLIM4, ADGRA3, RNF150, EHD4, ALDH1A1, SDCBP, CD36, PIGX, MARCO, TENT5A, MFHAS1, ASTN2, BLVRB, RTN1, APBB2, LIMD1, DENND1A, TLE4, SLC45A4, HNMT, IQGAP2, MDFIC, TNFAIP2, SEPTIN9
